Paper: PMC7334047
Gene lists read by software from the paper's tables and supplementary files (Rummagene). Names were converted to human gene symbols, whatever the organism studied; row order is not kept.

Column: EMS85907-supplement-Supp_Table_2.xlsx-Table-gene
Caption: human genome; the 25 highest ranked genes are shown in Fig. 2a (see also **Supplementary Table 2**)
Genes (40): ABI3, ADGRB3, ARHGDIG, ARPC1B, BTK, CMKLR2, DIPK2B, FBRS, FCAMR, FOSL2, FOXM1, G6PC3, IFNGR1, IVNS1ABP, MED13L, METTL2B, MICA, MTPAP, NFKB1, NFKB2, ODC1, OR1Q1, PIK3R1, PTX3, SLC13A4, SMIM12, STAT1, TCF21, TMEM129, TMEM132D, TNIP1, TSPAN14, TUBGCP3, UBE2V2, UBR7, ZC3HC1, ZFAND3, ZFP36, ZFP42, ZNF34

Column: EMS85907-supplement-Supp_Table_3.xlsx-Table-Gene
Caption: filtering by MAF, functional score and known PID gene status, we obtained 10 events (**Supplementary Table 3**)
Genes (10): ARPC1B, CD55, CFHR5, DOCK8, LRBA, NFKBIA, STIM1, TFRC, UNG, USP18

Column: EMS85907-supplement-Supp_Table_4.xlsx-COGS_Scores-Gene
Caption: monogenic PID genes, we used the data-driven pcHiC omnibus gene score (COGS) approach21 (Methods, **Supplementary Table 4**)
Genes (51): AFG3L2, ANKRD12, AZI2, BFAR, CEP192, CEP76, CIITA, CLEC16A, CMC1, DCPS, DEXI, EOMES, ETS1, FLI1, GSPT1, HAPSTR1, IMPA2, LDLRAD4, LITAF, MARF1, MIMS1, MPPE1, NDE1, NEK10, NGLY1, NUBP1, OXSM, PARN, PRDM10, PRELID3A, PRM2, PRM3, PSMD7, PSMG2, PTPN2, RMI2, RNMT, RSL1D1, SEH1L, SGO1, SLC4A7, SNN, SOCS1, TNP2, TOP2B, TVP23A, TXNDC11, USP7, ZBTB44, ZC3H7A, ZCWPW2

Column: EMS85907-supplement-Supp_Table_4.xlsx-COGS_Scores-ENSG
Caption: monogenic PID genes, we used the data-driven pcHiC omnibus gene score (COGS) approach21 (Methods, **Supplementary Table 4**)
Genes (52): AFG3L2, ANKRD12, AZI2, BFAR, CEP192, CEP76, CIITA, CLEC16A, CMC1, DCPS, DEXI, EOMES, ETS1, FLI1, GSPT1, HAPSTR1, IMPA2, LDLRAD4, LITAF, LOC400499, MARF1, MIMS1, MPPE1, NDE1, NEK10, NGLY1, NUBP1, OXSM, PARN, PRDM10, PRELID3A, PRM2, PRM3, PSMD7, PSMG2, PTPN2, RMI2, RNMT, RSL1D1, SEH1L, SGO1, SLC4A7, SNN, SOCS1, TNP2, TOP2B, TVP23A, TXNDC11, USP7, ZBTB44, ZC3H7A, ZCWPW2
